Source: Rummagene, which extracts columns of genes from supplementary tables. Genes are given as human symbols even where the study used another organism, and not in the table's order.

Genes (7): F9 ATP5PF F7 F3 F2 F5 F8
Column: EMS208028.nxml-Table_1-Formulation

Paper: PMC7618114
